Paper: PMC6035123
Gene lists read by software from the paper's tables and supplementary files (Rummagene). Names were converted to human gene symbols, whatever the organism studied; row order is not kept.

Column: 40792_2018_Article_480.nxml--Antibody
Caption: Flow cytometry for abnormal B cell populations revealed the following phenotypes: CD20+, CD**1**  Immunohistochemical findings of each post-transplant lymphoproliferative disorder (PTLD)CD3CD5CD10CD20CD30CD45CD56CD79a
Genes (5): TNFRSF8, CD5, NCAM1, MME, PTPRC
